Paper: PMC9380957
Gene lists read by software from the paper's tables and supplementary files (Rummagene). Names were converted to human gene symbols, whatever the organism studied; row order is not kept.

Column: pgen.1010342.s036.xlsx-Sheet4-S6_Data_List_of_significantly_expressed_driver_gene_s_transcripts
Caption: Fig 3E and **S6 Data**  List of significantly expressed driver gene’s transcripts.(XLSX)  Click here for additional data file
Genes (98): AR SPOP EZH2 SETBP1 RXRA APC RFC1 FAT1 FGFR2 MSH2 GTF2I ERBB3 RASA1 NCOR1 CTNNB1 CPS1 ATRX DMD MECOM EPAS1 MAP3K4 SMC3 HUWE1 RRAS2 CDH1 PMS2 XPO1 MGMT DNMT3A TSC1 APOB DACH1 CDKN2C POLQ MLH1 PDGFRA BRCA1 CDKN2A USP9X NOTCH2 MAP2K1 SMARCA1 NUP93 NF1 PTPDC1 NUP133 RAD21 MYD88 MET FBXW7 MACF1 MAPK1 CASP8 IDH2 NIPBL MSH6 PHF6 HLA-B ASH1L ELF3 SMAD2 DHX9 CTNND1 NRAS NSD1 RUNX1 B2M PTMA PIK3R1 RHOA IRF6 IDH1 RHOB EPHA2 SETDB1 STAG2 RIT1 NSMCE2 ALB CSDE1 RNF43 EPHA3 TCF7L2 CHEK2 H3-3A CDK4 NPM1 SMC1A PMS1 IL7R EGFR ESR1 IL6ST HGF PTPRC BRCA2 NFE2L2 TGIF1

Column: pgen.1010342.s039.xlsx-Sheet7-Unnamed_4
Caption: **S9 Data**  List of fusion genes.(XLSX)  Click here for additional data file
Genes (146): IRF2 EEF1D HIBCH CPSF6 ATL3 SUPT6H PBX3 ENSA NXF1 KAT6A SLC30A9 COMMD10 MDM2 ZC3HAV1 ASPH YIPF5 TVP23C SQSTM1 TRAPPC13 SLC31A1 PALMD KCTD10 THRAP3 HP1BP3 IGF2 TRAPPC12 FYRD1 ZW10 CHST9 ZNF207 UPB1 OPA3 GALC MICU1 HNF1A CYP4V2 HSPA12A NUSAP1 TMEM87A RNF217 APP LPP YOD1 ALDH8A1 ARHGEF10L RSRP1 PPME1 COMMD2 MYLK CDV3 QNG1 TTC12 GCKR WNT10B TTC8 BPNT2 EML1 STAU2 ACKR2 PLIN5 ZFAND2A PKD2L1 ACAP2 CD3G GON4L CUX2 CLASP1 SUGT1 KDM4C MAP2 CDC23 CLN3 IFT74 NFE2L2 TRAPPC4 PATL1 MGMT GCLM ABCA5 MAPK1IP1L PGM2L1 PTBP2 CHMP3 NDRG2 XPNPEP3 NFYB DHRS9 TGFBRAP1 KCNT2 WAPL SDC2 TMEM192 MFSD1 APOE POLK ABCD3 SUGP2 TP53I3 NQO2 TOP1 IDO2 LIN9 C8B RLIG1 ELN PBRM1 ZNRD2 ANP32B NUFIP2 WDR48 SLC22A7 PCSK6 LCLAT1 USP6NL PWWP3B UBE3D GCN1 ZNFX1 RSRC1 CCDC150 CDO1 MASP1 CEP57 RND3 TMEM120B LGSN SIKE1 CLTCL1 HNRNPH3 SLC20A2 ATG4B ADAT1 CLIC4 SH3BGRL ZNF318 ARHGAP26 MAT1A TRIM5 GPI LDLR CMBL RPL7L1 ABLIM1 CALCOCO2 CRBN ZNF451

Column: pgen.1010342.s039.xlsx-Sheet7-Unnamed_11
Caption: **S9 Data**  List of fusion genes.(XLSX)  Click here for additional data file
Genes (152): FOXRED1 LRRC8B CYREN AGPS ATG13 ANGPTL2 UBXN2B GSTA4 GNG5 XRN2 GCFC2 COX7B2 SKP2 FKBP14 HIF1AN TPRG1 PFDN2 DST GRB10 TMEM50A PGAM5 PEX7 LRRC28 MARS2 STAU2 XIAP CERK LIPG PKHD1 PRXL2C SFMBT1 TMUB2 FARSB ZNF273 BLOC1S6 ARNT CZIB PAH URI1 C2orf72 FAM114A1 MON2 KIF13A ATXN1 CLDN1 AP3S1 ACVR1B SLC41A2 GIMAP7 TERF2IP MCL1 LYN SYTL2 TREM2 WDR13 SLC13A3 CRLS1 ARMH3 ERBB3 CLIP4 NHERF2 OSBPL2 FAF1 PARD6B COMMD3 UBE2Q1 OSTF1 GRTP1 TRIM22 AK4 KCNK1 NUDT19 GGA2 IFT46 F2R RPS6KC1 TRAM2 PTPN9 ACSM2A CENPU SRGAP2C IGFBP3 SENP6 FYRD1 UBR4 ZMYM5 YME1L1 GLTP RBM33 VEZT UTP14A CASP2 TMEM205 WDR82 GGPS1 CPS1 NADK2 PECAM1 HACD2 CPQ YY1 ZC3H14 CSAD EEA1 RPS27A ZNF224 TIA1 SH3BP4 TPM3 NDUFAF1 KATNAL2 MRPL58 CCDC70 INTS8 CCDC57 PLAUR DBT TTPA LSM1 HSPA4 ARHGEF9 UBE2K TLE4 TMEM150C PTPRK UBE2D2 CHRNA5 CDPF1 NKTR ZNRF3 NUCLEOLIN LRRC58 EIPR1 TM9SF4 APOOL AFG2B ZMAT4 TIPRL GPR65 LAPTM4B NUDCD2 INTS10 CD24 MESD LDLR LARS1 IVD SLC30A6 ZFAND5 COL19A1 RNASET2 FKBP6

Column: pgen.1010342.s033.xlsx-Sheet1-S3_Data_List_of_transcripts_with_novel_exons
Caption: Fig 2E and **S3 Data**  List of transcripts with novel exons.(XLSX)  Click here for additional data file
Genes (774): SLC25A53 ZNF483 LCN12 SUPT3H CAPN9 SPMIP6 CPPED1 CPEB4 WFDC3 ZNF735 UGT1A4 CALCA CD8B ACVR1 TMEM40 PPP5C FMO2 OXNAD1 PTK7 CLEC4C FGF12 FAM167A ECSIT THRA SVOPL VAC14 SPMIP9 ZNF860 UGT1A3 SGCZ NOS1AP RHOBTB3 MYBPC1 CRB1 MYLK4 DNM3 TGM1 FHIT IGLL5 INSL6 ZNF276 CST5 FRMD3 C1orf210 ZER1 JAKMIP2 SEMA3F TCHP ADARB2 DNAJC5B MLPH SUPV3L1 CDK9 KLHL32 ZNF605 GNGT1 TMEM255A ANKRD31 PLAC8L1 S1PR1 SYT15 SYCP2 NWD2 MAP2 PPIL3 ZDHHC15 MOGAT3 AGPAT4 CBR3 PDC LRRTM4 PLAAT1 DGKB GANC PIGN TRIM73 SULT4A1 BRAF COX10 ADGRD1 TMEM238L TSPYL6 TNRC6B S100A7 SLC52A3 UGT2B17 BNC2 RSPO2 TRPM2 SCUBE1 BEST4 ZPLD1 GRM7 EXOC6 CIDEA SLC22A4 RARA COL6A2 ZNF687 DLG2 PSMB7 ABTB3 TLE2 LVRN DPP9 SIM1 C16orf89 DHX30 MTMR8 SPRY3 IQCE H2BC15 REG4 SLC9A4 ASZ1 DOCK3 OR7C1 COL26A1 FSTL4 ARR3 THSD1 MYT1L MTNR1B SLC22A2 MAP3K15 TMPRSS15 MIXL1 ANGPTL1 EDAR GPR157 SRD5A2 TBX1 TRIM29 GREB1L PLCXD2 PPP1R9B IL23A SPATA16 RNF128 TXNRD2 DNAJC17 CSTL1 B4GALT6 SPIC NPLOC4 MLIP MAJIN SLC2A12 ADAMTS17 ITGB4 ACBD7 RAB33A GPR119 ZNF705G PKDREJ ADRB2 EFCAB8 SLC6A17 ASB1 ZNF623 COL19A1 IL4R GRID1 TECRL GABRG2 ADAMTSL3 CLIC2 ZDHHC21 FAM227A BAALC CAMKMT BFSP1 YEATS4 SLC9C2 SPATA31H1 ODAM TXNDC11 CLIP4 RFPL1 ZNF107 TSPAN2 LAPTM4B STRA8 CAPZA2 LDHB MOGAT1 ACRBP ATP10A ACBD4 H2BC11 TAC4 SNRPN SEC61A1 C10orf90 BRK1 CCDC148 PDE3A DNAH12 COL4A6 ANKRD61 AKAP3 NKAIN2 DHTKD1 OPCML OR14J1 CHFR ATP13A4 LYST TMEM244 DYNLT3 DCLK3 ESRRA H4C9 BPIFA2 ELP1 TRIM72 RHEX LMOD1 ENKUR XKR4 OTX2 POTEF RAD51AP2 CTNNA3 TMEM132B AGMO LCP1 DNAH8 MGAT1 ZNF423 POR BICDL1 BOLA1 SLC7A13 BATF CSTF3 DACT2 RAPGEF4 AGAP5 TUBA8 CCDC170 FREM2 UGT2B28 SPDYC C12orf42 KALRN HNF4G ACSBG2 ZNF112 TGFB1 SPTB LRFN5 MROH2A LGI1 SYNE2 SAMD12 KLK4 RND1 EBNA1BP2 DUSP23 IHO1 CCDC38 NPM2 TRHDE TCP11X2 ARMH2 KCNJ14 SLC16A12 TMEFF1 ASB11 MCUR1 DPYS PDHX AARD PEX14 ADAM21 GOLGA6B DNAJB11 ARSL HIGD1C ADAM23 SUSD1 GNG12 H2BC1 PANX1 ADAMTS3 DNAJB6 NUDC DAB1 ANXA8 SLC26A7 SCGN ATP1A4 TECTB MAEL SLC6A20 TMEM79 BDH1 TRPV4 THEM5 CNNM1 ANXA13 SPOCK3 ZNF468 TAS1R2 RFX8 SACK1A ST6GALNAC5 MPP3 ABCB9 DEPTOR PLEKHG6 STEAP1B TRIM52 CDH23 PCYT1B XAGE3 ZNF813 SYN3 CD200 SYTL5 PRR5 KIFC2 SS18L1 SDR42E2 CFAP210 KRT86 XKRX ASTN1 GPRIN1 PPP2R2B TRIT1 SUGP1 UPK1A GRPR RAB12 TNFRSF19 TMEM163 ZNF257 INPP1 CCDC192 IL1RAPL2 MSRA ABCA4 GLT1D1 SYT17 GALNTL6 TTC39B CFAP144 ALK BRINP3 KPNA7 SLC25A51 HTR2A ERC2 HLCS DNAJC9 MYO16 CALN1 CNGA1 SPAAR B4GALNT2 PSTK FBXO40 GPR158 AGBL4 RNF17 EPHB2 PGAP4 WDR44 ABO CRHR2 PCNX2 KLHL9 PGLYRP4 LRRIQ3 OR5H6 TNKS TPST2 TMEM17 CNTN6 DRAXIN TEAD4 ADGRE3 MFAP5 CLASP1 PPP1R36 PRKAB1 CPA6 IRGM SGMS1 SLC6A15 SRPX2 DIRAS2 TEKT5 TGFBR3L SPATA6L PARP10 WDPCP LGR4 SERPINA4 PPP1R14B EXT1 GPR19 GRTP1 MYH15 NTN1 SAXO1 SEMA3B RAB5IF ZRANB3 TMSB4Y CUEDC2 SPATA17 KIF27 PSPH MEI4 TRPC6 ADAMTS12 RHOXF1 ZCCHC8 BAIAP2L2 MRAP2 PHLPP1 SLC47A1 TRIM9 DKK2 MRPL23 TEX11 SULT2B1 RGSL1 HPSE2 DNAJC25 KYAT3 COX16 CEP126 EPHB1 KCNIP1 NPEPL1 ZNF385C KRABD2 PCDHGA12 ZNF721 CD4 FBXO47 SLC4A10 GLYATL3 IGF2BP1 SLC44A5 ACOT6 MID1 CDCP1 CLDN10 CCM2 FGF14 PANK1 ZNF786 SLC22A23 OR56A3 MRC1 FGF7 KLK14 ANKRD34A TMEM150B MACROH2A2 DCPS ABHD12 GIPC2 SULT1C3 GPR75 LCMT1 IGFL2 CYP3A7 PBXIP1 C16orf46 ZNF99 CHL1 MYO3B CHRNE PRKAR2B H4C6 C1QTNF3 TTC23L FOXP4 RLN3 H1-10 OR8G5 SMPX TNFSF15 H2BC12 E2F7 TCEANC2 CYP27C1 COG3 OMG VIP SNX8 CNDP1 SCN11A MAML2 MZF1 ANKRD24 RCAN2 FABP2 SOD3 TLCD4 CNTNAP3B PTGFR UMAD1 LYPD8 IL17F AQP4 SORCS2 PPARD IQCN OR2A1 NOL4L SV2B WDSUB1 CCDC181 LYAR CXADR FAM9B CFAP74 SLC14A2 IL1RAPL1 CD5 CAB39L F12 ZNF808 AKR1B15 ANO1 PPP3R1 CLMP ARHGAP39 SYT1 CDKL3 NOL4 GALNT8 SLC26A5 RARS2 AK8 ZNF609 UNC5D SIX4 GARIN1B DRC10 ENPP6 STARD6 MMRN2 PZP ZNF718 ADORA3 ZNF385B CHODL NAPB ABCB11 MIIP ASIC5 TMEM221 MLANA TYRO3 NMNAT3 TTLL1 SSBP3 TMCO6 DHODH PRKN GRB7 CT45A6 ABTB2 ENPP1 FAM209B LRRC55 SLC4A8 LRRC69 PIWIL2 KRTAP5-7 EIF4EBP3 MROH2B PIP5K1B FBXO46 RAB19 SPDYE16 TMEM266 ART3 TBC1D1 ZNF827 SIGLEC12 C22orf23 TACR1 CAPZA3 TDRD6 SSC5D C1orf53 GALNT17 FHOD3 ARHGAP6 EFCAB11 KHDRBS2 CMBL GJA10 CD200R1L HEXIM1 SDK1 INPP5J CIMAP2 VPS16 SLC2A14 HTR1D RERGL B3GNT3 ZNF789 FBF1 LY96 CCDC62 ITIH1 ASB4 BRDT GIPR LGI4 IL27 GLB1L2 MAPKBP1 ATAD2 GXYLT2 ZNF761 TTC5 AFMID SHISAL2A ANKRD45 CFDP1 LYPD6B POU5F1 TMEM140 KIAA1586 POLH DRC1 EYA4 MYLK3 CXorf66 FHAD1 H2AC6 SYMPK PCDHGA4 PRAG1 STXBP6 ZNF669 DNM2 KCNE1 TAOK2 PHEX DUS2 LHFPL6 NBPF3 CACNA2D3 WDR49 CNGB3 JAML C10orf67 BORCS5 TNFRSF9 BAAT CIMAP1B SCRN1 KIF6 IRS2 RPL3L ALLC CYP2C18 FGF13 AP5B1 RWDD4 EFHC2 MDGA2 ZNF341 AFM LGSN MICAL3 SGK2 GNGT2 ZBTB35 C5orf47 RHO CFAP206 PRAMEF2 CRTC1 DCAF8L1 CYP17A1 ARAP3 SLC26A9 ERICH3 ZNF529 ARHGEF18 BCAS1 SLC15A2 KRTAP5-10 HNRNPA1L2 KCNA2 CARMIL1 MAD1L1 SMIM18 RASGEF1A PFKFB1 KATNB1 ALG9 TRUB2 A4GALT FER1L5 POPDC2 FAM217B TMEM255B FMN2 TBC1D12 CCR8 ARMC2 LHX4 TMEM132D NME8 LRP5 XG MSMB MGLL ZNF138 BAIAP2L1 ZNF611 CIT ADAM32 TCF7L1 WDR93 RSPH1 HECW1 NT5DC4 H3C2 SUGCT ERICH2 HEXIM2 ATRNL1 ST14 ZNF541 NOCT PRKAR1B FRMPD1 STK3 METTL24 ZNF852 SOSTDC1 NLGN2 PDE4D RIPPLY1 ITGA7 FMNL1 CCL25 CNTNAP4 PRDM9 ANO2 RAPGEF1 NLRP14 DOCK4 H4C12 RGS9 BCL2L10 ATP5IF1 GCNT7 TMEM156 RALY TXNL4B SLC23A2 H4C16 NYAP2 CBLN4 STPG2 ANAPC1 ZNF676

Column: pgen.1010342.s037.xlsx-Sheet5-S7_Data_List_of_bi-directionally_significantly_expressed_genes
Caption: **S7 Data**  List of bi-directionally significantly expressed genes.(XLSX)  Click here for additional data file
Genes (78): SCHIP1 CHCHD6 AFMID EXOC7 ACSL5 DYNLT3 TOM1L1 CEACAM1 ALG9 ARFGAP2 BANF1 EBNA1BP2 SHLD2 TMX3 KRT8 SYTL5 CLDN10 ACADSB ETFRF1 PDE4B EID1 NEDD4L SDCCAG8 RBMX AIG1 AP1M2 FN1 SLC22A25 WDPCP LARP7 RARRES2 XRCC5 SCP2 TRPM8 ST7 EMP2 INHBA TRMT10A SPTLC1 USO1 CYB561A3 MICU1 APOL3 ANKRD29 LRAT NDUFAF1 PCLAF CASP8 FANCC NOP58 CYSTM1 GIMAP5 CS LPIN1 TRIM74 RPS24 DGUOK CRYAB CAPZA2 WDR72 IFT172 CFDP1 ASB4 MID1 SPX IST1 WARS1 SPINT2 TCAIM MYLK KCNJ15 PKIB SNRPA1 PSTPIP2 MBNL1 LDHB ACP1 SCGN

Column: pgen.1010342.s038.xlsx-Sheet6-Unnamed_10
Caption: **S8 Data**  List of HBV-human genome fusion transcripts.(XLSX)  Click here for additional data file
Genes (53): PIAS2 TNS3 APOB HNRNPA2B1 FN1 NATD1 G6PC1 KHDRBS3 SLC38A4 TEPSIN ELK3 BPTF KIF18A CYP3A5 SYF2 CHN1 PHF14 FYB2 RBM4B BHMT DCAF5 SCARB1 EHBP1L1 RHBG IL1RAP RBP4 LGR5 ATXN7L1 NOS1 OR5H1 DNAH3 CMC1 RB1CC1 NUP153 SOX5 KCNIP4 SPINK5 FOXK1 DLC1 TGFBI PRKN NAALADL2 CLASP2 C2orf72 TERT CCDC69 TMEM92 APOH GGH TPK1 KCNT2 ALB USP9Y
